Source: Rummagene, which extracts columns of genes from supplementary tables. Genes are given as human symbols even where the study used another organism, and not in the table's order.

Genes (528): PLEKHG4B, ZC3H12C, CORIN, TRAK2, UST, PLEKHG2, RNF125, ARL14, KCMF1, SDK1, CHST3, LEPROT, ZBTB7B, TGFB1I1, LONRF2, ZNF532, NDEL1, PRKX, CLN8, CDON, WWP2, ACSS1, TMEM170A, RFLNB, NTN1, FAM229B, SEMA5A, SLC30A7, RGS2, ZNF236, SYTL5, ERCC6L2, SLK, CBX5, DSC2, HOOK3, CKS1B, BACH1, SLC2A1, SLC24A3, ANTXR2, SAPCD2, NRIP3, ULK2, ZIC2, AGFG2, KDELR1, SPRED2, DDX55, SPRY4, PFN2, TBXA2R, CCBE1, JHY, FCHO2, GNG7, CACNA2D2, PPIP5K2, ORAI2, MRPL43, UGGT1, RPH3A, IL27RA, PLEKHG3, GATA2, TAOK1, AARS2, ZYG11B, FMR1, TRPS1, SHCBP1, SESN1, RAD52, MLF1, PHC3, CCDC9B, GMEB2, NANOS1, MCOLN2, PCSK6, EIF5A2, SIN3A, CERK, VPS37B, PHLPP2, ADARB1, CMBL, PRDM16, CLASP2, HAS3, SNTB2, CLDN23, TMEM106B, SPTSSA, TAF5L, RIMS4, ADAM9, THAP2, ANTXR1, KIAA1143, REG4, FAM20B, BRPF3, PHF6, SFRP1, DMPK, SLC25A34, KDM8, ZBTB39, FBXL13, RAB18, RHPN1, GNPNAT1, TAF8, CTDSPL2, HOXB5, PPM1B, FOXO1, TMT1A, ATP8B2, DEPTOR, LSS, FEM1A, AQP12B, XPR1, SYPL2, KAZN, MOB3B, GIT1, GPD2, BBX, CDK5R1, RAP1GAP, MOB3C, TIMM22, WFS1, CIC, LAMC2, ZIC3, GRB2, GAS7, RPP14, ATP6V0A2, PTPRS, GPX1, CABP4, KCTD15, LIMD1, TMEM203, DNAJC5, FGF2, H1-0, SLC66A1, PGM2L1, CACUL1, CLCN3, ZCCHC4, CDIP1, RUBCN, HBS1L, LDLRAD4, BTBD7, WNK1, SLC38A12, SHANK2, ZFHX4, KLF2, DLX2, UBXN2A, RASSF6, MGRN1, MAU2, SPRYD3, HDAC4, NUDT1, SCUBE2, TPPP, ADCY7, COL4A5, SECTM1, SUFU, DNPEP, NMNAT2, FAM219A, FIBCD1, MED13, GARRE1, FADS1, ICE2, SIX2, RETREG3, RABGEF1, ZNF655, TRPM6, KIF13B, REEP1, P3H4, TMEM25, FAM167A, SBF1, ATP13A3, PRKACA, CSAD, POLH, MADD, EEA1, RGL1, DNASE2, ZNF276, HM13, AQP12A, TBL1XR1, ADCY2, ARFGEF2, RAD51, AGPAT3, BTN2A1, SMAD6, AP1G1, PPARA, RAB40C, MRPL57, TTC31, CROT, LITAF, TVP23C, TSR2, EVI5, RCOR1, IQCK, RAB14, PAX9, ABCG4, CDT1, JMJD4, SORBS1, PCLAF, STK4, KCTD2, ECPAS, SLC35A5, CERS1, MPP1, TAB2, SDHC, ARFGAP1, STK38L, PPP3R1, SLC9A5, INSIG2, LRRC75A, PHF2, YPEL1, DGKZ, MPDZ, RNF26, PARD6B, ARHGEF17, STRN4, TMEM263, NDUFAF7, R3HDM2, ACOX1, NAIF1, ZNRF3, SDF4, PEX26, TTF1, KSR2, TIMP2, SERF1B, SAR1A, FOXN4, BEND4, SMPDL3B, IRAK1, RAD1, KIAA0930, REPS2, DLX4, IRAK3, NPTX1, PIK3R2, NUDT4, PTPN1, OXR1, SLC9A6, HOXA1, VCF1, IRGQ, CYB561D1, HECA, ADGRL1, IFNAR1, CD209, SLC4A7, CEP135, TRAM2, QSOX2, DAP, RGS14, FURIN, OAZ1, ACSS3, RNF141, ZEB2, DSEL, ZNF264, ATP11A, SBK1, FBXL16, SCRN1, SAMHD1, TNPO2, CNPPD1, HINFP, GTF2B, CEP170B, HSPB6, DGKQ, PIP4P1, B3GALT6, NDE1, CDKN1C, NFYB, CNN1, ANKH, EZH1, ZNF320, CTDSPL, STC2, VPS13C, KCNC4, HDAC9, TMEM127, PPP1R3D, POGZ, IGSF3, TNRC6B, PKNOX1, SFN, MTMR9, HERPUD2, PUS7, E2F3, IRX5, SLC40A1, ASPNAT, EME2, KLF9, ZNF282, SERF1A, TRIM38, EIF1AD, NUBPL, RAB3IP, RAB27A, GINS4, AHI1, CEP19, PHF20, TBC1D13, TMEM129, ALKBH4, ZBTB46, TSLIG3A, L3MBTL4, LRPAP1, TMEM222, PLXDC1, MAFG, NIPAL1, AP1S3, FBXO33, UPF1, SPSB1, BLOC1S5, CA13, PPP3CB, ROBO1, SLC35C1, UQCRB, IL17D, CCNL2, DNAL4, HELZ, MOB4, CTSA, SLC12A6, CHCHD5, TRAM1, COL15A1, ZNF740, SEMA4F, RTN4RL1, ZFX, KMT2D, RAB43, EXOSC7, IBA57, GOLT1B, SPATA2L, PROSER3, SDE2, LLGL2, ASB13, TMEM231, RGS10, STK40, ZNF451, HSD17B7, MDM2, CASZ1, FBXO11, MEGF9, CRTAP, VAPB, LRP8, LRRC27, CRTC1, WDR36, SYAP1, GATD1, TC2N, AGPAT4, QPRT, GEMIN8, MRPL30, RORA, MN1, SMARCD2, TRAPPC8, IRS1, RNF19A, TNRC18, DHTKD1, KIAA0232, FAM168B, CDAN1, DBT, AGRN, USP46, DLD, ATF5, HUNK, ZNF784, SLC25A23, ZBTB8A, ZFHX3, ANKRD52, RIMS3, THAP6, THUMPD2, INPP5A, SLC30A9, RXRA, WDR7, ZNF747, HCN3, MRI1, SNED1, WIPF2, SNX18, WDR82, PIPOX, FBXW11, MXI1, MDGA1, STK35, PHF21B, UBN1, ENTR1, LRBA, CYP20A1, MAP3K21, ARK2C, VAMP3, RIOK3, FAM217B, MANBAL, RIPK1, CDV3, HOXD11, ITFG2, ARNT, PPARGC1A, SSBP2, FTO, NBR1, ZMYM2, PRKAB1, FOXJ3, SLC6A6, PPP2R2C, CHIC1, PXMP4, L3MBTL3, YPEL5, TXLNA, ZBTB44, RGN, BFAR, ATG4D, SUPT6H, BIVM, TSPAN17, PNRC1, CHLSN, RAI1, SAV1, ABHD18, XKR8, USP49, KMT5C, IQCC, API5, RHBDF1, TACO1, DIP2A, CAPN5, MTO1, SMURF2, TCTA, PGPEP1, CCND2, TMEM9B, SMO, NDUFS1
Column: ncomms2146-s3.xls-Targets_based_on_transfection-Lists_of_experimentally_verified_miR-941_target_genes_expressed_in_transfected_human_cell_lines
Caption: Supplementary Data 2Lists of miR-941 target genes verified by miR-941 transfection or AGO2-IP in human cell lines

Genes (531): MRPL30, ADCY7, PIP4P1, RGS10, BEND4, CKS1B, FOXO1, INSIG2, GINS4, AARS2, FAM217B, EIF1AD, DSEL, YPEL1, SAR1A, TMEM203, TSR2, PKNOX1, THAP6, LLGL2, ARK2C, GTF2B, SFRP1, ERCC6L2, CDV3, IRAK1, NBPF15, MAU2, TACO1, AP1S3, PARD6B, ASPNAT, FBXW11, SAMHD1, MRI1, ZNF740, CEP19, CTDSPL, TTF1, TRAM1, BTN2A1, RAB3IP, LEPROT, RPP14, CMBL, CCBE1, FMR1, RAD52, MPDZ, ARL14, KIAA1143, ARFGAP1, GIT1, ZFHX3, NANOS1, CLASP2, VAPB, PRKAB1, KIF13B, KMT5C, RAB14, RUBCN, ANKH, KLF2, CCND2, PLXDC1, DLD, ZBTB39, ATP6V0A2, SDHC, POLH, PNRC1, PIPOX, ATP11A, FAM168B, MTMR9, PGM2L1, RAB27A, RHPN1, SPRED2, RAP1GAP, VCF1, TAB2, MTO1, ACOX1, ZMYM2, FBXL16, NRIP3, SIX2, DMPK, LIMD1, FGF2, RNF141, EIF5A2, GMEB2, SYPL2, PEX26, EXOSC7, SMARCD2, KLF9, PIP4K2B, RIMS3, KDM8, ZNF451, SDE2, MDM2, RTN4RL1, AGPAT3, VPS13C, HSD17B7, TMEM231, LRRC27, RABGEF1, SMAD6, PRKACA, SPRY4, SLK, FAM20B, SLC24A3, ZBTB8A, CDIP1, GARRE1, PLEKHG4B, TCTA, UBXN2A, MADD, SNED1, HSPB6, SLC9A5, RIOK3, OAZ1, CTSA, REG4, CRTAP, XKR8, PFN2, DNAL4, IRAK3, CDKN1C, SLC35C1, ABHD18, PIK3R2, TMEM106B, BBX, YPEL5, ZNF264, PTPN1, ATG4D, REEP1, P3H4, CHCHD5, GPX1, ULK2, WDR36, SLC4A7, KCNC4, RHBDF1, USP46, SNX18, IFNAR1, TSLIG3A, MOB3C, HBS1L, BRPF3, PPIP5K2, IQCK, ABCG4, HOXD11, CTDSPL2, FAM219A, SLC40A1, CRTC1, SLC6A6, PRKX, ASB13, NDUFAF7, LRPAP1, PUS7, TIMP2, MOB3B, AQP12B, ZNF276, FTO, DEPTOR, DIP2A, CHLSN, ZEB2, PPP3CB, TMEM127, FEM1A, RETREG3, CAPN5, ZYG11B, SLC66A1, BACH1, RAB40C, RAD1, ADCY2, AGFG2, JMJD4, KCMF1, CERK, NFYB, TSPAN17, HERPUD2, LITAF, HOXB5, PLEKHG2, GPD2, SLC30A7, HDAC9, LRBA, SLC25A23, TNPO2, THAP2, DDX55, ZBTB46, NUDT4, TRIM38, TMEM263, RGS14, ZNF784, CACNA2D2, NAIF1, RAD51, MUSTN1, MRPL43, UQCRB, ANTXR2, WNK1, HM13, RIMS4, CHST3, RPH3A, TBL1XR1, TMEM9B, ZIC3, ZNF282, CA13, MN1, RAB18, FAM229B, MGRN1, SLC30A9, TGFB1I1, MRPL57, ZBTB44, SLC38A12, MXI1, UBN1, HELZ, WFS1, SFN, CDT1, RIPK1, SPRYD3, PPP1R3D, MLF1, ZFHX4, DNPEP, JHY, PPP2R2C, SLC9A6, SORBS1, SDK1, CEP135, AGPAT4, E2F3, PCSK6, CLDN23, TNRC6B, NIPAL1, KCTD15, PCLAF, PXMP4, EME2, LRP8, B3GALT6, IRGQ, LDLRAD4, CNPPD1, MED13, CD209, UPF1, DLX2, DNASE2, PTPRS, NDE1, COL15A1, FADS1, RGN, RGS2, TIMM22, USP49, ROBO1, ZNF532, RAB43, NUDT1, CHIC1, EEA1, PHF21B, SAPCD2, RNF19A, SCUBE2, WDR82, NPTX1, ZCCHC4, MDGA1, AQP12A, LSS, CEP170B, TAF8, IRX5, KIAA0232, CIC, CORIN, NDUFS1, SPSB1, MEGF9, PPP3R1, FURIN, KCTD2, UST, HUNK, PROSER3, HCN3, SYNRG, HOOK3, OXR1, STK38L, QSOX2, STK35, CERS1, ADARB1, ORAI2, SNTB2, GOLT1B, ADAM9, SESN1, AHI1, HOXA1, FBXO33, L3MBTL4, VPS37B, GNG7, PHC3, AP1G1, TBXA2R, SPATA2L, TRAPPC8, NBR1, WWP2, ECPAS, FOXJ3, CSAD, DLX4, RCOR1, HECA, SEMA5A, LRRC75A, GRB2, UGGT1, TXLNA, FCHO2, IGSF3, ENTR1, ARFGEF2, MOB4, GEMIN8, THUMPD2, CACUL1, ZIC2, NDEL1, TNRC18, PLEKHG3, TMT1A, SLC35A5, TAOK1, DGKZ, COL4A5, ACSS3, ZC3H12C, CDON, DSC2, BIVM, SBK1, SERF1B, PPARGC1A, TTC31, SUPT6H, TMEM222, SLC2A1, IBA57, KSR2, SLC25A34, ITFG2, R3HDM2, KDELR1, TC2N, SHCBP1, TMEM129, IRS1, CASZ1, GNPNAT1, PHF2, POGZ, ANKRD52, BFAR, IL17D, CDAN1, TRAM2, NUBPL, TMEM25, STK4, GAS7, ZBTB7B, FBXL13, PGPEP1, ATF5, DBT, CCNL2, TBC1D13, NMNAT2, QPRT, SECTM1, ICE2, EZH1, CNN1, SIN3A, RAI1, ADGRL1, SAV1, SMURF2, RASL10B, SERF1A, RASSF6, DGKQ, KIAA0930, SSBP2, ATP13A3, RNF26, DNAJC5, SHANK2, ANTXR1, FBXO11, IL27RA, DAP, ARHGEF17, IQCC, SBF1, SCRN1, INPP5A, CBX5, FAM167A, STC2, SYTL5, MPP1, CLCN3, KAZN, ZFX, WDR7, EVI5, RXRA, CLN8, RGL1, BTBD7, PPM1B, TRAK2, PHLPP2, GATA2, LAMC2, FOXN4, API5, PRDM16, GATD1, RFLNB, STK40, L3MBTL3, ZNF747, DHTKD1, ALKBH4, SLC12A6, MANBAL, CYB561D1, REPS2, RORA, SMPDL3B, MCOLN2, PHF20, ARNT, HINFP, RNF125, PHF6, SPTSSA, VAMP3, ATP8B2, CDK5R1, FIBCD1, ZNF320, PPARA, ZNRF3, XPR1, MAFG, CYP20A1, CABP4, TAF5L, PAX9, TRPM6, MICB, TPPP, ZNF655, SMO, HDAC4, SYAP1, WIPF2, STRN4, SEMA4F, SDF4, CROT, CCDC9B, NTN1, LONRF2, ZNF236, HAS3, BLOC1S5, H1-0, ACSS1, TRPS1, SUFU, AGRN, TMEM170A
Column: ncomms2146-s3.xls-Targets_based_on_transfection-Unnamed_1
Caption: Supplementary Data 2Lists of miR-941 target genes verified by miR-941 transfection or AGO2-IP in human cell lines

Genes (22): CERK, MTMR9, RAB18, SAV1, HECA, TAOK1, TRPS1, AHI1, PGM2L1, ADARB1, FOXN4, BTBD7, ATP8B2, RGS10, CROT, CACUL1, SAR1A, NUDT1, PUS7, MPDZ, VPS37B, PEX26
Column: ncomms2146-s3.xls-FDR5_list-Lists_of_experimentally_verified_miR-941_target_genes_expressed_in_transfected_human_cell_lines_at_5_FDR; ncomms2146-s3.xls-FDR5_list-Unnamed_1
Caption: Supplementary Data 2Lists of miR-941 target genes verified by miR-941 transfection or AGO2-IP in human cell lines

Genes (36): SAV1, WDR7, FOXN4, DEPTOR, RGS10, NUDT1, SAR1A, VCF1, CROT, TRPS1, BIVM, BTBD7, TAOK1, CERK, MTMR9, NANOS1, RNF19A, MPDZ, HECA, SUPT6H, ULK2, AHI1, RAB18, PUS7, PEX26, CACUL1, SLC2A1, DBT, CKS1B, CLCN3, PGM2L1, ADARB1, ATP8B2, ORAI2, VPS37B, LITAF
Column: ncomms2146-s3.xls-FDR10_list-Lists_of_experimentally_verified_miR-941_target_genes_expressed_in_transfected_human_cell_lines_at_10_FDR; ncomms2146-s3.xls-FDR10_list-Unnamed_1
Caption: Supplementary Data 2Lists of miR-941 target genes verified by miR-941 transfection or AGO2-IP in human cell lines

Genes (80): TBC1D13, ATP8B2, DBT, NANOS1, CACUL1, LSS, ZNF264, ATP11A, SLC2A1, RAB18, PUS7, VPS37B, AHI1, PIPOX, LRP8, NIPAL1, GINS4, FADS1, MANBAL, TRPS1, RETREG3, SUPT6H, LITAF, NUDT1, ANKH, DEPTOR, YPEL5, TAB2, TMEM263, ULK2, SAR1A, TC2N, MOB3B, PGM2L1, MTMR9, VCF1, FOXN4, ZNF655, TMEM129, PEX26, RAD1, RNF19A, RGS2, SHCBP1, TAOK1, MN1, ORAI2, ADARB1, MPDZ, HOXA1, CKS1B, SLC35C1, R3HDM2, CERK, HOXB5, CTDSPL, AARS2, CASZ1, ADCY7, HDAC4, CROT, RUBCN, STC2, ZFX, BTBD7, TRAK2, SEMA4F, GNPNAT1, ATF5, HECA, FAM217B, BRPF3, SAV1, LEPROT, CLCN3, NPTX1, RGS10, BIVM, WDR7, ZFHX3
Column: ncomms2146-s3.xls-FDR20_list-Lists_of_experimentally_verified_miR-941_target_genes_expressed_in_transfected_human_cell_lines_at_20_FDR; ncomms2146-s3.xls-FDR20_list-Unnamed_1
Caption: Supplementary Data 2Lists of miR-941 target genes verified by miR-941 transfection or AGO2-IP in human cell lines

Genes (136): CCDC117, MTHFR, TBL1XR1, ECPAS, PARD6B, SMARCD2, SCRN1, ATOX1, NUBPL, H1-0, SLC6A6, FOS, PTCD3, RFLNB, CDIP1, BSG, RAD51, RIOK2, PPP3CB, DOC2A, BRPF3, NRIP3, ATF3, ZDHHC18, DNPEP, RGS10, EXOSC7, VPS13C, INPP5B, MRPS18B, TMEM263, API5, CUL4A, FGF2, CDKN1C, GOSR2, MLX, REEP1, L3MBTL3, ARFGEF2, PTBP2, NDEL1, MYADM, CHURC1-FNTB, SLC23A2, DNAJC18, RABGEF1, ENGASE, RIMS4, DIS3, RNF141, SORBS1, KIAA0319L, CIC, MXI1, UTP11, RSPH1, ZNF793, SMPDL3B, CMBL, CDAN1, NSL1, NXN, CMIP, AAK1, SGPL1, ANKH, HARBI1, ARNT, IBA57, SYNJ2BP, MEGF9, PNRC1, LITAF, IQCK, AARS2, SDHC, FADS1, ADCY7, TOX4, PTPMT1, PTPRS, PRKCA, AGPAT4, ACVR2B, BEND4, SMURF1, SPATA2L, RAB43, DAP, GEMIN8, KDELR1, ARK2C, UBE2B, C12orf43, POLR1B, SART3, SLC2A1, DEPTOR, CCDC47, HERPUD1, CROT, RBL1, GTF2F1, PPP1R3D, NPTX1, SPTY2D1, SAR1A, E2F1, CDK10, VGLL4, ALKBH4, PPIP5K2, GPAM, ZMYM2, LLGL2, YPEL1, FURIN, MFSD11, GIT1, ARMH3, CDT1, PRKAB1, DSN1, SLC4A7, SLC9A5, SH3BP2, TBX19, PDE3B, NAIF1, KIAA1549, RBPMS, TSNAX, ZNF264, CACNA2D2, RORA
Column: ncomms2146-s3.xls-AGO2-IP_target_list-Lists_of_experimentally_verified_miR-941_target_genes_expressed_in_AGO2-IP_expriment_at_LFC_cutoff_0_15
Caption: Supplementary Data 2Lists of miR-941 target genes verified by miR-941 transfection or AGO2-IP in human cell lines

Genes (137): PRKAB1, ARFGEF2, UTP11, EXOSC7, SYNJ2BP, CDAN1, MRPS18B, TBL1XR1, CACNA2D2, RIOK2, SLC9A5, ADCY7, MEGF9, RSPH1, FADS1, ECPAS, H1-0, ALKBH4, FURIN, ENGASE, GTF2F1, SLC2A1, SGPL1, RFLNB, IBA57, RAD51, KDELR1, SPTY2D1, REEP1, KIAA0319L, RBL1, DIS3, PTCD3, FGF2, SAR1A, SMARCD2, GPAM, BEND4, NAIF1, INPP5B, AAK1, CMBL, SLC23A2, YPEL1, POLR1B, GIT1, LLGL2, DNAJC18, RNF141, SART3, TBX19, ATOX1, CDIP1, CDKN1C, NSL1, CCDC117, RORA, NRIP3, CUL4A, SMPDL3B, RAB43, PNRC1, CCDC47, ARNT, RGS10, VPS13C, PTPMT1, PTPRS, CDK10, DSN1, ATF3, DNPEP, PDE3B, RIMS4, RBPMS, TSNAX, SDHC, ARK2C, ACVR2B, API5, DEPTOR, SH3BP2, PARD6B, IQCK, CIC, CROT, GEMIN8, PRKCA, PPP1R3D, RABGEF1, ZNF625, ZNF264, UBE2B, NPTX1, CHURC1-FNTB, KIAA1549, SLC6A6, TOX4, GOSR2, PPIP5K2, MTHFR, SPATA2L, L3MBTL3, ZDHHC18, NDEL1, HERPUD1, ANKH, ARMH3, AGPAT4, BRPF3, SMURF1, C12orf43, NXN, HARBI1, ZMYM2, MFSD11, CDT1, SCRN1, DAP, TMEM263, MYADM, FOS, ZNF793, E2F1, LITAF, PPP3CB, VGLL4, BSG, SLC4A7, SORBS1, MLX, DOC2A, AARS2, MXI1, NUBPL, PTBP2, CMIP
Column: ncomms2146-s3.xls-AGO2-IP_target_list-Unnamed_1
Caption: Supplementary Data 2Lists of miR-941 target genes verified by miR-941 transfection or AGO2-IP in human cell lines

Paper: PMC3493648
